Source: Rummagene, which extracts columns of genes from supplementary tables. Genes are given as human symbols even where the study used another organism, and not in the table's order.

Genes (306): A2M, ABL1, ADCY5, AGPAT2, AGTR1, AIFM1, AKT1, APEX1, APOC3, APOE, APP, APTX, AR, ARHGAP1, ATF2, ATM, ATP5PO, ATR, BAK1, BAX, BCL2, BDNF, BLM, BMAL1, BMI1, BRCA1, BRCA2, BSCL2, BUB1B, BUB3, C1QA, CACNA1A, CAT, CCN2, CCNA2, CDC42, CDK1, CDK7, CDKN1A, CDKN2A, CDKN2B, CEBPA, CEBPB, CETP, CHEK2, CISD2, CLOCK, CLU, CNR1, COQ7, CREB1, CREBBP, CSNK1E, CTF1, CTNNB1, DBN1, DDIT3, DGAT1, DLL3, E2F1, EEF1A1, EEF1E1, EEF2, EFEMP1, EGF, EGFR, EGR1, EIF5A2, ELN, EMD, EP300, EPOR, EPS8, ERBB2, ERCC1, ERCC2, ERCC3, ERCC4, ERCC5, ERCC6, ERCC8, ESR1, FAS, FEN1, FGF21, FGF23, FGFR1, FLT1, FOS, FOXM1, FOXO1, FOXO3, FOXO4, GCLC, GCLM, GDF11, GH1, GHR, GHRH, GHRHR, GPX1, GPX4, GRB2, GRN, GSK3A, GSK3B, GSR, GSS, GSTA4, GSTP1, GTF2H2, H2AX, HBP1, HDAC1, HDAC2, HDAC3, HELLS, HESX1, HIC1, HIF1A, HMGB1, HMGB2, HOXB7, HOXC4, HRAS, HSF1, HSP90AA1, HSPA1A, HSPA1B, HSPA8, HSPA9, HSPD1, HTRA2, HTT, IFNB1, IGF1, IGF1R, IGF2, IGFBP2, IGFBP3, IKBKB, IL2, IL2RG, IL6, IL7, IL7R, INS, INSR, IRS1, IRS2, JAK2, JUN, JUND, KCNA3, KL, LEP, LEPR, LMNA, LMNB1, LRP2, MAP3K5, MAPK14, MAPK3, MAPK8, MAPK9, MAPT, MAX, MDM2, MED1, MIF, MLH1, MSRA, MT-CO1, MT1E, MTOR, MXD1, MXI1, MYC, NBN, NCOR1, NCOR2, NFE2L1, NFE2L2, NFKB1, NFKB2, NFKBIA, NGF, NGFR, NOG, NR3C1, NRG1, NUDT1, PAPPA, PARP1, PCK1, PCMT1, PCNA, PDGFB, PDGFRA, PDGFRB, PDPK1, PEX5, PIK3CA, PIK3CB, PIK3R1, PIN1, PLAU, PLCG2, PMCH, PML, POLA1, POLB, POLD1, POLG, PON1, POU1F1, PPARA, PPARG, PPARGC1A, PPM1D, PPP1CA, PRDX1, PRKCA, PRKCD, PRKDC, PROP1, PSEN1, PTEN, PTGS2, PTK2, PTK2B, PTPN1, PTPN11, PYCR1, RAD51, RAD52, RAE1, RB1, RECQL4, RELA, RET, RGN, RICTOR, RPA1, S100B, SDHC, SERPINE1, SHC1, SIN3A, SIRT1, SIRT3, SIRT6, SIRT7, SLC13A1, SNCG, SOCS2, SOD1, SOD2, SP1, SPRTN, SQSTM1, SST, SSTR3, STAT3, STAT5A, STAT5B, STK11, STUB1, SUMO1, SUN1, TAF1, TBP, TCF3, TERF1, TERF2, TERT, TFAP2A, TFDP1, TGFB1, TNF, TOP1, TOP2A, TOP2B, TOP3B, TP53, TP53BP1, TP63, TP73, TPP2, TRAP1, TRPV1, TXN, UBB, UBE2I, UCHL1, UCP1, UCP2, UCP3, VCP, VEGFA, WRN, XPA, XRCC5, XRCC6, YWHAZ, ZMPSTE24
Column: Table_1.xlsx-Table_S2-Unnamed_1
Caption: Module-subtype correlations  Click here for additional data file

Genes (5): BLM, FOS, GAPDH, IGFBP3, PDGFRB
Column: Table_1.xlsx-Table_S4-Table_S4_The_primer_sequences_for_qRT-PCR
Caption: Module-subtype correlations  Click here for additional data file

Genes (27): APOE, BDNF, BLM, C1QA, CCN2, EGR1, FOS, GHR, GSTA4, IGF1R, IGF2, IGFBP3, IL2RG, IL6, IL7, IL7R, KCNA3, MAPT, NFE2L2, PDGFRB, PLCG2, PTGS2, SHC1, TFAP2A, TGFB1, TXN, UCP2
Column: Table_1.xlsx-Table_S5-Table_S5_Differentially_expressed_aging_related_genes
Caption: Module-subtype correlations  Click here for additional data file

Genes (301): ABHD12, ACP2, ADAM28, AIP, AK4, AKR1B1, ALOX5AP, AMIGO3, APLNR, ARF1, ARHGAP30, ARHGAP9, ARHGDIB, ARHGEF28, ARPC1B, ATF4, ATF6, ATP6V0B, ATP8B1, ATRAID, BHLHE41, BSCL2, BTG2, BTN3A2, C11orf24, C1QA, C3, C3AR1, C4A, CADM1, CALHM2, CBX7, CCDC88B, CCL18, CCL5, CCND2, CD14, CD2, CD27, CD38, CD3D, CD48, CD52, CD53, CD79A, CDK2AP2, CDK5RAP3, CERK, CERS2, CFLAR, CHID1, CHPF, CHPF2, CHST12, CHST15, CKAP2, CLPTM1L, CNPY2, COL4A2, COLGALT1, CORO1A, CREB3, CREB3L2, CRELD2, CSF1R, CSRP1, CTSH, CTSS, CUTA, CXCR4, CYBA, CYSTM1, DAP, DDIT3, DDIT4, DDOST, DGKD, DHRS9, DNAJB11, DNAJC1, DNASE2, DPH7, DPM3, DUSP22, DUSP5, EI24, EMP3, ENPP2, ENTPD1, ERP29, FAM117A, FASTK, FCER1G, FCGR3B, FCGRT, FGD2, FICD, FKBP11, FKBP2, FOXO3, FOXRED1, FTL, FUCA1, FUCA2, GANAB, GAS6, GMFG, GPANK1, GPSM3, GRB2, GRWD1, GUSB, GYPC, HAPLN3, HAX1, HCLS1, HDDC3, HINT2, HLA-DMA, HLA-DMB, HMCES, HOPX, HSCB, HSP90B1, HYOU1, ICAM2, ICAM3, ID2, IFI30, IFNAR2, IGH, IGK, IGLL5, IL10RA, IL15RA, IL1B, IL2RG, IQSEC1, IRAK1, IRF4, IRF8, ISG20, ITGA5, ITGB2, ITM2C, JTB, KCNJ15, KDELR1, KLF2, KRT6A, KRTCAP2, LAPTM5, LAX1, LCP1, LILRB3, LPCAT1, LSM10, MAN2B1, MANF, MEI1, MGAT1, MLEC, MLKL, MMP7, MMP9, MNDA, MOGS, MPEG1, MS4A6A, MTDH, MUTYH, MZB1, NAGA, NANS, NDUFAF3, NEU1, NICOL1, NIP7, NQO1, ORMDL3, P2RX4, P2RX5, P2RY8, P4HTM, PARP1, PCK2, PDIA4, PECAM1, PHYKPL, PIM2, PKIG, PLAT, PLEK2, PLOD3, PMM2, POLR3GL, PRDM1, PREB, PTP4A3, PTPRC, PXDN, QNG1, RABAC1, RAC2, RALGPS2, RAMP3, RARRES2, RASSF2, RGCC, RGS19, RHOQ, RHOT2, RILPL2, RNASE6, RNASEH2C, RNF113A, RPN2, RPS19BP1, RRBP1, SAA1, SDF2L1, SDF4, SDHAF1, SEC11C, SEC13, SEC14L1, SEC61A1, SEC61G, SEL1L3, SEMA4A, SEMA4D, SERPINB8, SH3KBP1, SIL1, SKIC2, SLA, SLAMF7, SLC1A4, SLC2A1, SLC35B1, SLC50A1, SLC52A2, SLC7A5, SLC7A7, SMAP2, SND1, SPAG4, SPOCK2, SRGN, SRM, SRPRB, SSR2, SSR4, ST6GAL1, STARD5, STX18, SURF1, SYK, TAPBPL, TCEAL3, TCIRG1, TCTN3, THEMIS2, TM9SF1, TMED9, TMEM161A, TMEM176A, TMEM176B, TMEM184B, TMEM205, TMEM208, TMEM214, TMEM258, TMT1A, TNFRSF14, TNFRSF17, TOP6BL, TP53INP1, TRADD, TRAM2, TRIB1, TRIM27, TRIM8, TSC22D3, TSPAN11, TSPYL2, TXNDC11, TXNDC12, TXNIP, UCP2, URM1, VKORC1, VWF, WDR45, WIPI1, XBP1, YIPF1, ZCCHC24, ZNF275, ZNF652, ZNF791
Column: Table_1.xlsx-Table_S8-Table_S8_Aging_related_genes_in_periodontitis
Caption: Module-subtype correlations  Click here for additional data file

Paper: PMC9663931
